Paper: PMC13688232
Gene lists read by software from the paper's tables and supplementary files (Rummagene). Names were converted to human gene symbols, whatever the organism studied; row order is not kept.

Column: GEPI-50-0-s002.xlsx-ST4-Supplementary_Table_S4_Evidence_summary_linking_rs12828318_to_different_genes_Results_from_Open_Targets_Genetics
Genes (9): CHFR GOLGA3 ZNF10 ZNF140 ZNF26 ZNF268 ZNF605 ZNF84 ZNF891
